Source: Rummagene, which extracts columns of genes from supplementary tables. Genes are given as human symbols even where the study used another organism, and not in the table's order.

Genes (31): CHGA CYP2C9 ATP4A COL6A3 AKR1C1 ADH1B FN1 ALDH3A1 CYP2C19 ADIPOQ COL11A1 COL5A2 SPARC ASPN ADH7 GSTA1 BGN CXCL8 TIMP1 COL12A1 ALDOB COL10A1 COMP TNFRSF11B ADH1A COL2A1 COL8A1 GSTA3 PLA2G1B THBS2 COL1A2
Column: mmr-18-04-3727.nxml--Gene
Caption: represent interactions among the DEGs. The genes with interaction degree ≥5 were shown in **Table III**  Core genes with corresponding degree ≥5COL1A2COL2A1COL11A1SPARCCOL5A2FN1IL8TIMP1ALDH3A1ATP4ACOL6A3GSTA1GSTA3THBS2ADH1AADH1BADH7ADIPOQALDOBCOL10A1COL12A1COL8A1TNFRSF11BBGNCYP2C19CYP2C9PLA2G1BAKR1C1ASPNCHGACOMP

Paper: PMC6131538
